Paper: PMC12610641
Source: Rummagene, which extracts columns of genes from supplementary tables. Genes are given as human symbols even where the study used another organism, and not in the table's order.

Column: foods-14-03603.nxml-Table_4-Olfactory_Receptors
Genes (5): OR10G4 OR2AG1 OR2W1 OR5AN1 OR5P3
